Source: Rummagene, which extracts columns of genes from supplementary tables. Genes are given as human symbols even where the study used another organism, and not in the table's order.

Genes (15): BAX, PCK1, SPINK4, ZG16, MMP3, MAB21L2, ACTG2, MUC2, FUT6, PLA2G2A, ADAMDEC1, CXCL14, NMU, CXCL5, GREM1
Column: 12885_2023_Article_10792.nxml--Gene_Symbol
Caption: The profiles of GSE68468 and GSE41**2**  The top 15 downregulated DEGs in GSE41258 and GSE68468 datasetMAB21L2SPINK4MMP3MUC2PLA2G2AZG16CXCL14NMUPCK1FUT6ACTG2ADAMDEC1BAXGREM1CXCL5

Paper: PMC10080892
